Paper: PMC7803567
Source: Rummagene, which extracts columns of genes from supplementary tables. Genes are given as human symbols even where the study used another organism, and not in the table's order.

Column: aging-12-104136-s005.xlsx-Table_S4-Supplementary_Table_4_Expression_signatures_in_Clu-CD34_and_Clu-MPO
Caption: profiles of the 59 CML patients and the Clu-CD34 (or Clu-MPO) gene expression signatures (**Supplementary Table 4**)
Genes (1173): GIMAP5, NDUFS4, TAOK3, CASP4, LSM7, TPGS1, TFG, ATOX1, QDPR, TMEM14C, ETV6, SRGN, PSMB3, ENSA, RPL12, GIMAP4, UBE2E3, MAD2L1, ILF2, COMMD7, DBI, PTMA, ZFP36L2, MT2A, TMEM106C, VGLL4, BCL11A, PADI4, LAGE3, TIMM13, CD3G, EBNA1BP2, SLC75A1, FKBP11, SERBP1, PIK3IP1, TUBB4B, XRCC6, HNRNPM, ELAVL1, PSMG1, ARHGDIB, IFITM1, TSPAN13, CLMB, LXN, ETS2, CARD19, TXNL1, H2AZ1, NDUFB2, GGH, SVOPL, GZMA, TPGS2, NOP56, NUCLEOLIN, CALM2, EGFL7, SNRPD1, RPS6, SRD5A3, LDHB, GTF3C6, CALR, CENPH, RBBP4, PRMT1, RNF7, SRSF9, RPS28, PARK7, PRPF40A, RPL38, NDUFAF6, ENO1, CENPW, RAB13, ERV3-1, TBC1D10C, ATXN10, CREB3L4, PCSK7, GANAB, ZFP36, HBD, TPI1, GATA2, VDAC1, MCUB, FHL1, FNBP1, AAMDC, STRAP, COA4, TARS1, GATD3, IFI27L1, SVBP, PRDX5, NKG7, MTDH, ALDOA, H2BC12, CCT2, UQCRC2, SMARCE1, PNPLA2, CHID1, AKR1A1, AGTRAP, PPIA, FBL, RPS3, TACC3, RPL18A, SPARC, CD79B, DDT, IFTAP, ECI2, RUVBL2, RGL4, PRKRA, SDHC, SDHAF3, FYB1, VBP1, ZWINT, OXLD1, FDFT1, CD52, WDR18, HMGN3, UBE2I, CMBL, NDUFB9, MEST, GSTO1, CSNK2B, SSBP2, TM7SF3, ESYT2, IRF2BP2, SRM, ATP6V1F, C1QBP, ACADVL, FIBP, YWHAH, CFAP298, PCLAF, ANXA7, CXCR4, PAPSS1, RPSA, SARAF, NDUFAF3, PEBP1, RPS19, CBX3, TXN, CD82, HIKESHI, GINS2, RNF130, BAX, MRPL51, AKR7A2, SRP72, HNRNPR, CFDP1, HMGN1, RPL6, SET, CLIC1, SH3BGRL3, HMGB3, RPS9, PFN1, SRSF11, RPL11, RSRP1, RBMX, RCSD1, NPDC1, NME1-NME2, MRPL11, SCAND1, NPW, PAICS, TYMS, ANXA1, PIM1, APEX1, CST7, HLA-C, CCT5, GMNN, PARP1, ST3GAL6, POLR2H, EPDR1, DNAJC9, NDUFC1, TMEM14B, NOB1, KHDRBS1, MRPL12, AK2, RPS27, PMVK, SELENOH, RAB32, ESD, HHEX, EIF3I, TCEAL1, YWHAE, CDCA7, PLAGL1, HLA-DQA1, LUC7L3, MRPL4, ERG, SLC25A5, CAT, ADISSP, CLNS1A, VDAC3, NOA1, GLUL, SRSF2, PNISR, NANS, RUVBL1, DENND10, RPL26, RPL10, VDAC2, FCER1G, LDHA, MAT2A, SNRPC, GPSM3, TKT, MRPL37, UBC, TIMMDC1, MRPL32, PFDN5, AMD1, SRI, VAMP8, CMSS1, TFPT, ACOT13, CCT3, MRPS18B, NME1, ITM2C, ELMO1, KCNK17, MT-CO1, CENPU, NAA38, RPL5, MRPS33, JAGN1, FCGR3A, IFI27L2, ATP5PB, HBA1, MT-CO2, PXMP2, NFE2, SPACA9, PHGDH, REPIN1, SMC4, CYC1, LAT, GRAMD1A, MBOAT7, STING1, TMEM101, FABP5, ARMH1, HLA-A, OSTC, RPL7, NUDT1, AKR1C3, SPNS3, IPO11, TMEM230, MRPL57, ANXA6, RPL10A, MIF, SRSF7, NHLRC3, RSL1D1, DKC1, CPSF6, IL7R, EIF3D, MPG, GRSF1, PPP2R1A, MORF4L2, VAMP2, LYZ, H1-0, SERPINA1, CTSS, RPLP1, BLOC1S1, RPL21, CCL4, GMDS, PDCD2, PPP2R5C, IKBIP, LAMTOR2, SLC39A8, COTL1, ATP5MC2, LST1, CCT6A, CUTA, RPL8, ZAP70, CD44, RPN2, RPL36AL, DEK, PRDX6, DNAJA1, RAP1B, RPL22, CACYBP, MPC2, C1orf162, PCNA, RCC2, UBXN4, CLTA, LGALS1, PRXL2A, MGMT, GNL3, ORAI3, PARVB, IRF1, ERLIN1, RAC1, ATP5F1B, RILPL2, APOBEC3G, JUNB, MRPL9, CANX, SLC39A4, RTF2, H2AZ2, IDH1, MPO, ARF1, ERGIC3, GPX4, MPST, KHSRP, ZNF22, SERPINB6, RABAC1, RPLP0, HSP90AA1, RPL4, NPR3, SLC9D1, ATP5MC3, RPN1, MRPL23, PYURF, ATP5F1C, IGLL1, CD3E, ABHD14B, SYPL1, RAB27B, CLEC12A, HIBCH, SATB1, LYRM4, CKS1B, SPG21, GNAI1, THOC7, TSC22D1, MZT2A, JUP, MTHFD1, MAGEF1, LEPROT, UTP11, LSM2, CCT8, RNF5, MNDA, HNRNPK, TOMM22, ECHS1, CORO1A, MYB, TMSB4X, RBM4B, DDX18, DHRS4, LGALS3, MACROH2A1, GUCY1A1, TALDO1, MYL12A, GZMH, SMS, COMMD1, SLC25A3, PDHA1, DARS1, SEC13, DTD1, GTF3A, SNRPA, UGT3A2, XBP1, RPS14, HBB, VAPA, YBX3, COMMD3, CD33, STMN1, DNAJC12, SPINT2, GRHPR, RPL7A, EID1, PPHLN1, PRDX4, PSENEN, IL32, DUT, BEX4, SPINK2, CYTL1, NIPSNAP3A, FKBP3, TCF4, ST13, DAZAP1, TMIGD2, NDUFS2, PDIA6, HPCAL1, NDUFB11, HNRNPA2B1, ZNRF1, CTSG, SCRN2, PABPC1, NDUFB5, FAH, CEBPD, COPS9, RXFP1, ZNF207, TRAPPC6A, ZDHHC24, BAALC, S100A11, MGST2, ACADM, MRPL45, HLA-F, SERP1, YTHDF2, ZNF593, CLEC11A, HADHB, DCUN1D5, CYB5R3, OLA1, NGLY1, TCEAL4, BTG1, S100Z, MCRIP2, RACK1, ANAPC11, HSPB1, MPLKIP, CREG1, STK4, IMPA2, METTL9, EVL, CIB1, U2AF1, SOCS2, GNAS, GGCT, SERPINB1, SELENOK, LGALS3BP, AP2S1, HMG20B, NUP214, MIF4GD, FARSA, MDK, TOMM7, HPGDS, LYPLA1, AZU1, MORF4L1, S100A8, PCBD1, MRFAP1, SDCCAG8, MRPS27, HMGB2, EIF3M, H1-10, ALKBH7, EIF4A3, PSMA3, PTDSS1, MCM5, HINT1, RAN, HNRNPAB, RPS26, PSIP1, OXA1L, RFXANK, GZMB, RPS15, RPL36, IFITM3, PTRHD1, NDUFA10, GAMT, POLR1H, TUFM, VPREB1, EEF2, EIF3H, MRPL27, UNG, CCT4, EI24, KLRG1, NAPRT, CCT7, SOX4, MMADHC, CTSD, DERA, VKORC1, SH3BGRL, DDOST, SRP14, RNASEH2A, SF3B5, EIF6, RPS27A, TARBP1, RANBP1, NASP, CCDC28B, ETFB, NDUFS8, EIF3F, RPL7L1, EXOSC5, ITM2A, RTN4, SUMO3, PTPRC, THOC6, HSD17B12, STAR, CYRIB, DNAJC1, HNRNPA1, EXOSC8, XRCC5, PSMA4, FCN1, SLBP, CDK6, PPIH, ARL2, HOXA9, ADSL, PHB2, FAAP20, EIF3B, TAF9, EIF4A1, CBX5, MT-ND1, LTB, SF3B6, CCNI, MAP1A, OSBPL9, TYMP, LAMTOR4, MLLT3, MDH1, MS4A3, RNF220, MDH2, LMO2, CCDC90B, SMARCB1, IGBP1, IP6K2, PPBP, HDAC2, RMI2, RTN3, MTF2, TXNIP, INKA1, RGS10, TUBB, PTOV1, DDAH2, JAK1, KPNB1, RPL37A, LARP1, TRIP6, FES, TEX30, PDCD6, MGST3, HOXA10, GADD45GIP1, HEBP1, B2M, SNRPB, MRPS14, TAGLN2, RIPOR2, NAALADL1, PPP1R14B, SELL, RNASEH2B, MEF2C, SIGIRR, PLIN3, IFITM2, CD59, TTC3, MTIF3, TUBA1C, CAPG, BEX3, CHTOP, PMPCB, TNFSF13B, PTPRCAP, MYC, RPL34, ISYNA1, CARD16, HADHA, FKBP1A, PRKCSH, MACROD1, UBE2E1, DCAF13, KCNAB2, PKM, NDUFA3, RPS10, LIMD2, CPNE1, MPP1, TAF7, BZW2, LGALS9, MYL6B, PGD, TMSB10, PSMB5, RPS7, TK1, PLAC8, HADH, MT-ATP6, SFPQ, EIF1, GAPT, RPS5, CUEDC2, CD247, RTCB, ITGB2, GMPR2, DDX5, ACTB, MRPL18, SPI1, TMA7, HLA-B, LRRC61, NDUFS3, SNRPE, ATP5F1A, CAPRIN1, BANF1, GZMM, MTHFD2L, PTTG1IP, ACTL6A, TCEAL9, DNAJC2, GNA15, ITM2B, LTAP1, FTH1, APP, FGFBP2, CD34, MRPL41, RPL22L1, RPL18, NDUFA6, LEPROTL1, SEC62, ZNHIT1, HNRNPC, PRAM1, MCM7, C12orf75, ISG20, AGPAT2, SPART, SNRPD3, IL18, GNLY, CAP1, FBXW9, UQCRFS1, TPM4, RPL24, PTK2B, TSPO, SULT1A1, H4C3, RPL14, TUBB6, SELENOT, FDPS, ABRACL, RPL13A, IMPDH2, BRK1, RBM3, NPM1, CHCHD5, KLRD1, COA3, MRPS21, ALDH1A1, SLC44A1, IAH1, CXXC5, PNKD, HEMGN, HPF1, TRMT1, POLR1D, ELANE, SRSF5, MLXIP, RNPS1, SERPING1, HACD1, KPNA2, NSMCE1, FKBP8, S100A9, CCL5, PKIG, EIF1AX, PARVG, GDI2, MAZ, RPS12, RHEB, HLA-DPB1, RNASE2, TUBA1B, KLHDC2, RNASEH2C, PSMA1, GRK2, AIF1, KDELR1, ACTN1, ATP5MJ, CYTIP, RAB34, ETFRF1, HSPD1, ARRDC1, EBPL, CSTF3, RNH1, ANXA2, CCNB1IP1, NUP42, EEF1D, PRSS21, ECH1, RUNX1, HLA-DRA, TCP1, BST2, HSPA9, GSTP1, DTYMK, DNAJC4, SUCLG1, PLAAT4, SIVA1, NREP, NMRAL1, MS4A6A, ANKRD12, GPI, GSN, ARPC1A, MSRB2, ACTN4, NDUFA11, VSIR, NDUFB1, KIF22, HCST, RPL28, LYL1, HLA-DRB1, PRTN3, NME4, AP1S2, SNX3, CD2, PRDX2, PYCARD, LRRC41, EMP3, CCR7, EEF1A1, TBXAS1, PTTG1, HLA-E, UBA7, NENF, MLLT11, RNASE3, QPRT, PCBP2, RPS18, PHF14, ARMC10, NDUFC2, HNRNPA0, NIFK, ETHE1, S100A10, NCF4, CRIP1, HSP90AB1, CFD, GPX1, CPXM1, RPLP2, ADH5, SNRNP70, TCEAL8, NTHL1, THYN1, ENY2, PAFAH1B3, NACA, ST18, SMYD3, CHCHD2, COMT, NHP2, ADI1, ACTG1, GTF2A2, HSBP1, CISD2, NDUFA8, RPL13, LAMTOR1, EIF3L, CTSW, CD7, YWHAQ, ATP5MC1, CDK4, IGFBP7, EAF2, CD27, CD99, PTPMT1, TPT1, CDT1, LIMS1, RCN1, CEACAM4, LAPTM4B, SYNCRIP, S100A6, MRPL16, XRN2, PGLS, RPL23, S100A4, RAB37, SYNGR1, HBA2, SKIC8, KRT10, RPS3A, TM4SF1, SAP18, RBPMS, CYBA, MRPL15, HSH2D, PHPT1, AHCY, NAP1L1, HAUS1, WDR83OS, ACP1, ANP32B, GAPDH, SDSL, COX7A2L, ATP5F1D, MARCKSL1, SSRP1, TMEM219, LSM4, OCIAD1, VPS25, RPAIN, ALDH2, CA1, MGST1, RCN2, MCM4, DMAC1, SMIM24, MSI2, IL1B, PA2G4, TUBA1A, TFPI, RPS11, NAA20, PHTF1, C1QTNF4, RPL9, LITAF, HLA-DRB5, LAIR1, CNPY2, IL2RG, TNFAIP8, RPL3, DENND6B, ID2, HPRT1, RPS23, GMFG, HMGB1, MED28, CD63, EIF2A, PRDX1, TLE5, TMEM38B, CALM1, CEBPA, NONO, HOXA7, MZT2B, RPS29, NBEAL1, CCND3, KLRB1, UQCRH, RTRAF, ASB9, VAMP5, TSPAN3, CDK2AP2, HSD17B11, LRMDA, MRPL3, DOK2, NPM3, RRM1, HOPX, ATP5F1E, ANKRD28, ZNF428, ATP6AP1, RAB5IF, YBX1, SPTLC2, NUTF2, MLEC, SYK, NIT2, ERH, BTK, FGFR1OP2, CASP6, PNN, TPM1, METTL26, PSMB2, TSEN34, PHB1, CMTM7, TOMM40, TNFRSF1A, NDUFV1, LAPTM4A, SAAL1, ATP5PF, SCCPDH, ADA, BTF3, SLC39A3, PGK1, LTC4S, RPL19, SRP9, MLF2, POLD2, IDH2, DCTPP1, FSCN1, COX5A, RPS2, FKBP4, RPL35, GPX7, CRYL1, RPS4X, FLT3, RBBP7, UQCC2, CD48, EIF3A, TRIM28, NMI, NUDT3, ERGIC1, MRPS23, PPA1, EEF1B2, TYROBP, STK17A, H3-3B, CD3D, TCEA2, TXN2, PFDN2, UFC1, SRSF3, FANCL, MCM3, LAT2, CSF3R, VIM, RPL29, RPS24, IL6R, NUDCD2, SOD1, DNPH1, GTSF1, RPL15, TESPA1, GPN3, ANXA5, NUCB2, GIMAP7, GAR1, BIRC5, IQGAP2, POLR3K, STOML2, MIS18A, PABPN1, CKS2, ILF3, AP1S1, CD302, RPS8, DYNLL1, SMIM20, CD38, PPA2, G6PC3, PSMA7, HAUS4, PRSS57, NUDT5, UROS, MYADM, HLA-DPA1, CD74, UCP2, ERG28, LENG8, FAM216A, UROD, IL3RA, ERCC1, MZB1, ISOC2, SUMO2, NUCKS1, ATIC, LCK, PSMB7, EIF4EBP1, JCHAIN, RPS20, CHD4, PRF1, CALHM6, WIPF1, ACY3, RPP40, NOP16, CCNG1, PSMA5, RPL39, PSMB1, HMGA1, NDUFV2, SYTL1, MSRB3, PRDX3, MAPKAPK3

Column: aging-12-104136-s004.xlsx-Table_S3-Supplementary_Table_3_Gene_modules_introduced_for_cell_cycle_scoring_or_lineage_priming_scoring
Caption: features were calculated based on the average expression levels of the feature-related gene sets (**Supplementary Table 3**)
Genes (43): TIPIN, CASP8AP2, SLBP, UNG, CDC45, PCNA, HELLS, GMNN, BRIP1, CLSPN, E2F8, UBR7, RFC2, TYMS, EXO1, CCNE2, WDR76, UHRF1, GINS2, RRM2, DTL, RAD51, MSH2, RPA2, POLA1, MCM5, CHAF1B, MCM2, PRIM1, ATAD2, NASP, CDCA7, BLM, RAD51AP1, DSCC1, CENPU, MCM4, FEN1, POLD3, RRM1, CDC6, USP1, MCM6

Column: aging-12-104136-s004.xlsx-Table_S3-Unnamed_1
Caption: features were calculated based on the average expression levels of the feature-related gene sets (**Supplementary Table 3**)
Genes (54): CKAP2, TOP2A, PSRC1, JPT1, CENPE, CDK1, CKS2, G2E3, GAS2L3, ECT2, TMPO, ANP32E, CDCA2, GTSE1, TPX2, ANLN, NUF2, MKI67, BIRC5, HJURP, CCNB2, AURKB, KIF23, CKAP2L, CDC25C, CBX5, RANGAP1, TUBB4B, UBE2C, CENPA, CDCA8, TTK, BUB1, CKS1B, KIF11, CENPF, CDC20, NEK2, NDC80, NUSAP1, TACC3, HMGB2, LBR, CDCA3, KIF2C, CKAP5, DLGAP5, SMC4, NCAPD2, KIF20B, AURKA, PIMREG, CTCF, HMMR

Column: aging-12-104136-s004.xlsx-Table_S3-Unnamed_2
Caption: features were calculated based on the average expression levels of the feature-related gene sets (**Supplementary Table 3**)
Genes (100): CD52, LPXN, PRKCE, SOCS2, WFS1, LCK, IGFBP6, P2RY10, FCMR, TMEM200A, CCDC121, ARPP21, TLE1, IL7R, COBL, SOCS1, ISG20, MYLK, LY9, ZCCHC7, UBASH3B, PDE9A, MMP11, TNFSF8, SGCB, CD22, HS3ST3B1, DEPP1, CYFIP2, NIBAN3, CCR7, CD96, SH2D1A, LRRC26, SATB1, PLK2, LTB, CYTH4, TP53INP1, P2RY14, BACH2, PRX, LDLRAD4, VPREB1, MME, LILRB1, ZAP70, CHST15, CLEC14A, FGD6, CCDC24, ZC3H12D, HHIP, BLNK, CERS4, CYGB, GPR132, CCDC141, DDIT4, LEF1, CD19, RCSD1, TAMALIN, SCN3A, MUC20, JCHAIN, RASD1, GSDME, DNAH10, CDKN2D, KLHL25, IL24, TSPAN7, RETREG1, NEIL1, DUSP4, SH2D3C, VPREB3, LGMN, LAT2, UMODL1, NHLRC4, CD72, ID3, AKAP12, MN1, EBF1, STAP1, PXDN, CSRNP1, CD79A, CD79B, IL2RA, SLC38A1, CLNK, PAG1, AGPS, TCF4, ADA, SH3TC1

Column: aging-12-104136-s004.xlsx-Table_S3-Unnamed_3
Caption: features were calculated based on the average expression levels of the feature-related gene sets (**Supplementary Table 3**)
Genes (115): RNASE3, ELANE, LIN7A, F13A1, IRAK2, KLF2, SLC1A3, MTMR11, EPCIP, SLC15A2, FOSL2, LPO, SLC22A15, MEF2D, RAB32, SERPINB8, FOSB, PRAM1, MT-ND1, HGF, KIAA0930, LYZ, CSTA, PRKCD, KBTBD11, MAMDC4, HBEGF, CACNA1A, CACNA2D3, RFX8, TSPOAP1, NAIP, TIMP2, NLGN3, LONRF3, RAB44, MRC2, SERPINI2, EMILIN2, CEBPD, GRIP1, HNMT, RNASE2, ZNF467, CSF1R, FAM107B, MAP1B, SIRPB2, ATP8B4, TLR4, ITPRIPL2, RAB31, IGFBP2, PRTN3, KCNE5, TLR2, NKG7, TMTC2, ZBTB47, HAL, SLC26A8, B4GALT5, FBXO16, DGKG, CSF3R, PRRT4, CTSG, LY86, MTSS2, SRGN, CLEC12A, SLITRK4, SIRPA, CLEC11A, UPP1, SAMHD1, MS4A3, IL17RA, SLC3A1, FUT4, CD93, CEBPA, ARG1, MPO, EGR1, DNAI7, FNDC3B, PADI2, CMTM4, RGCC, HRH2, MROH6, WDR49, IL6R, MT-ND6, CITED4, SLC2A5, TENT5A, IL13RA1, LGALS1, LYST, C1QTNF4, CIMAP1B, CFD, FBP1, ADA2, AZU1, MS4A6A, TOP1MT, CALR, RHOU, CLMB, COLGALT2, NDRG1, CST7

Column: aging-12-104136-s004.xlsx-Table_S3-Unnamed_4
Caption: features were calculated based on the average expression levels of the feature-related gene sets (**Supplementary Table 3**)
Genes (154): GJA4, KLHL35, GP1BB, BLVRB, FCER1A, ZFP36L1, LRRC2, ATP7B, TFRC, TEK, CTNNBL1, PLEKHG1, MYH10, CD36, SACK1D, ABCC4, PGAP4, HSD3B7, MTSS1, S100A6, CDH1, RIPOR3, TST, NEDD4L, LPCAT3, NPL, PCYT2, SLC40A1, MPC2, ITGA2B, SPTB, TENT5C, CA1, ECE1, FBXO7, CLCN4, SMIM1, TPM1, GATA2, GFI1B, AKAP19, MTCL1, TSPAN6, AK1, UROD, CSF2RB, ALDH1A1, ABCB6, CTH, PIR, ICAM4, SGPP1, XK, FTH1, KIAA0513, TAL1, GMPR, CD82, DEGS2, KLF1, ALAD, MPIG6B, IL7, SPTBN2, RYR3, PLIN2, PKIG, SUCLG2, PTGS1, PPP1R14A, MFSD2B, PRXL2B, CXADR, PYCR1, LXN, MYC, FHL2, CNRIP1, STXBP6, PRKG1, TRIM58, LAT, ST8SIA6, DHRS3, DMTN, FADS3, P2RX5, PNPO, HBD, KEL, MICAL2, MINPP1, TNFRSF25, GDPD1, FAM178B, S100A4, GAS2L1, EPOR, SLC25A15, ANKRD9, SIX5, EMP3, RBPMS2, ST6GAL2, DLC1, GATA1, FUT1, ICAM5, ELOVL6, NFIA, PDLIM1, CDC14B, AKR1C1, STON2, FECH, CA2, CASP3, DNAJC6, HOOK1, SEMA3C, MIMS2, LTBP2, ITGB4, HBB, TRIB2, PROS1, FN3K, CSF1, CAVIN1, IRF6, FREM1, KCNH2, XKR6, AFAP1L1, CRYM, TMOD1, EPCAM, SLC2A4, TFR2, FKBP1B, HNRNPLL, LMNA, TNFAIP6, EPB42, HMBS, APOL4, ANK1, ADRA2A, STEAP3, GAD1, PNMT, STRADB, SEC14L2, CCND1

Column: aging-12-104136-s004.xlsx-Table_S3-Unnamed_5
Caption: features were calculated based on the average expression levels of the feature-related gene sets (**Supplementary Table 3**)
Genes (95): ACY3, MCOLN2, SMPD3, RASD1, SYNE2, CCR7, RNASE6, LSP1, BLNK, COBLL1, CORO1A, HLA-DRA, AHNAK2, ABCG2, SHD, ADAM19, FGD2, ADGRG5, HS3ST1, DUSP4, MPEG1, ESPL1, IRF7, JCHAIN, CDH23, CRIP1, ZCCHC24, TBC1D8, KIF17, COBL, MS4A4A, FBP1, NIBAN3, IGF2R, EML5, IL18R1, TIGAR, SLC2A6, CYBB, ABHD12B, IRF4, CEP55, CCND3, CDKN2D, SCN9A, KCTD12, NCF1, JAML, SCT, UGCG, PTPRS, ID2, SNX18, LY9, C12orf75, CARD11, BCAR3, ITM2C, RBM47, IRF8, TNFRSF21, CST3, HEG1, CD2, CCDC50, SMIM14, IL3RA, E2F2, SAMHD1, SIGLEC5, PPP1R16B, CYTH4, TP53I11, FCER1G, MYO1E, PTPRJ, LILRA4, CLEC4A, RUBCNL, ARL4C, LIME1, ALOX5AP, TCF4, CSF2RA, ST14, SEL1L3, HERPUD1, SULF2, LGMN, GPR183, PLD4, STAT4, TLR7, PLAC8, SGCB

Column: aging-12-104136-s004.xlsx-Table_S3-Unnamed_6
Caption: features were calculated based on the average expression levels of the feature-related gene sets (**Supplementary Table 3**)
Genes (41): DHRS9, ALOX5, NEB, CSF2RB, BACE2, SRGN, CKAP4, RUNX1, RAB27B, LTBP1, MS4A2, SLC18A2, HPGD, TNFRSF19, RGS1, SLC45A3, PLD1, NR4A3, MS4A3, LMO4, LTC4S, ENPP3, NTNG2, ITGB8, ARSG, ANGPT2, SLC2A6, SLC24A3, CXCR4, TPCN1, SLC4A8, SYTL3, ZCCHC24, NTRK1, AKAP12, PRG2, TPSAB1, WIPI1, GATA2, SLC2A10, ALOX5AP
